Paper: PMC7812907
Gene lists read by software from the paper's tables and supplementary files (Rummagene). Names were converted to human gene symbols, whatever the organism studied; row order is not kept.

Column: 1414-431X-bjmbr-54-3-e9571.nxml--Official_gene_symbol
Caption: these, 713 genes were upregulated, whereas 1,124 genes were downregulated (FC ≥2 and P<0.05) (**Table 3**)  Characteristics of the top 20 differentially expressed mRNAs in AHOL1 cell line sorted by fold change (fold change ≥2 and P<0.05)RFPL4AL1lnc-WDR5-2ERICH1-AS1LRRN4CMTR1XLOC_l2_012743LINC01297KDM4Elnc-RBPJ-1: 1lnc-FBXO25-5: 4lnc-CHIC1-2: 1SHANK3SNORD114-3LOC403323ZFP57CYP11A1DSPPLVAPC4BPAlnc-ZNF100-2
Genes (6): ANOS1 GAPDH ETV1 PCDH11Y TBP XPNPEP2

Column: 1414-431X-bjmbr-54-3-e9571.nxml--Gene
Genes (9): ZFY KDM5D ETV1 RPS6KA6 HCRTR2 PTPRD STS USP9Y PRKX

Column: 1414-431X-bjmbr-54-3-e9571.nxml--Gene_symbol
Genes (11): ZFP57 C4BPA SHANK3 KDM4E DSP PLVAP LRRN4 RFPL4AL1 CMTR1 DLGAP2 CYP11A1
